Gene lists read by software from the paper's tables and supplementary files (Rummagene). Names were converted to human gene symbols, whatever the organism studied; row order is not kept.

Genes (137): ACACA ACTR3 ADRM1 AHSA1 ANKRD13A ANKRD13D ATP2A3 ATXN2L BAG6 BLVRA CAD CALCOCO2 CCAR2 CCT4 CCT6A CCT7 CDC34 CPT1A CTNND1 DCD DDI2 DDX17 DDX5 DKC1 DNAJB2 DNMT1 DYNC1I2 EBNA1BP2 EEF1D EFTUD2 EHMT1 EIF2S2 EIF3A EIF4G1 EPPK1 EPS15L1 ERBB2 FARSB GFPT1 GIT1 GMPS GOLGB1 HECTD1 HRNR HSP90AA1 HSPA8 HUWE1 ITCH KHSRP KIF1A KRT18 KRT19 KRT7 LIMA1 LPP MAGED2 MARCKS MARCKSL1 MAT2A MCM4 MCM5 MCM7 MTHFD1 NPLOC4 NSFL1C NUP205 OTUD5 PABPC4 PARP1 PCNA PDHA1 PFN1 PGAM5 PRKDC PSMC1 PSMC2 PSMC4 PSMC5 PSMD1 PTGES3 PTMA PYGB RABEP1 RABEP2 RABGEF1 RAD23A RAD23B RAN RANBP2 RBCK1 RNF25 RNF31 RPL24 RPS11 RPS20 RPS27A SEC24C SEC31A SLC12A2 SMC4 SPINT2 SQSTM1 SRM STARD10 SUMO2 SUPT16H TCAF1 TCEAL4 TLE3 TRAFD1 TRIM25 TRIM28 TRIP12 TXNDC17 UBA6 UBAP2L UBE2A UBE2D3 UBE2E2 UBE2G1 UBE2K UBE2L3 UBE2R2 UBE2T UBE2Z UBE3A UBL4A UBR5 USP14 USP5 USP7 USP9X VCP WRNIP1 XRCC5 XRN2 YLPM1
Column: NIHMS68461-supplement-Supplementary_Table_3.xlsx-LFQ_Analysis-Unnamed_3
Caption: identify and quantify changes in the ubiquitylome (Supplementary Fig. 7m and Supplementary Table 2, **3**)

Genes (127): AARS1 ACOT7 ACTN4 ADNP ALDH9A1 ANK3 APPL1 ARIH1 ATXN10 BASP1 BCAP31 BIRC2 BIRC6 BRAP CALCOCO2 CAP1 CCT8 CDC34 CDH1 CLTC COPA COPG1 CORO1B CPT1A CRAT CSE1L CTNNA1 CTNNB1 CTNND1 CYFIP1 DDB1 DDX6 DIAPH1 DNAJB1 EHMT1 EIF3A EIF3G ELAPOR1 EPRS1 EPS15L1 GAPDH GET3 GFPT1 GSN HDAC6 HERC4 HK1 HMGCS1 HSPA1A HSPA6 HSPH1 ITCH KHSRP KIF5B KPNA2 LASP1 LIMA1 LMNA LMNB1 LRBA MARCKS MARK2 MYO1B MYO6 NAMPT NARS1 OGT PAPSS1 PCNA PDXDC1 PEG10 PPP2R1A PRDX6 PRMT1 PSMA5 PSMB1 PSMB6 PSMC1 RAB1B RAB7A RAD23A RAD23B RNF40 RNH1 RPL24 RPS15A RPS27A SACK1H SBDS SEC13 SEC24C SEC31A SEPTIN11 SERPINH1 SFN SLC12A2 SLC12A7 SNRPD1 SORD SPAG9 SSRP1 TAX1BP1 TBC1D15 TES TKT TOLLIP TPI1 TPM3 TUBA1B TUBB TUBB4B UBA1 UBA6 UBAP2L UBE2C UBE2E2 UBE2O UBE2S UBE2T UBL4A UBQLN4 UGDH USO1 USP5 USP9X VPS13C YWHAZ
Column: NIHMS68461-supplement-Supplementary_Table_3.xlsx-LFQ_Analysis-Unnamed_5
Caption: identify and quantify changes in the ubiquitylome (Supplementary Fig. 7m and Supplementary Table 2, **3**)

Genes (555): ABCD3 ABCE1 ACAD9 ACAT2 ACBD3 ACLY ACOT7 ACP3 ACSL1 ACSL3 ACSS2 ACTN1 ACTN4 ACTR2 ADAR ADNP ADRM1 ADSS2 ALDH9A1 ALDOA ALDOC ALOX15B AMBRA1 AMFR ANK3 ANKRD13A ANKRD13D ANXA5 ANXA7 AP1G2 AP1M2 AP2A1 AP2S1 AP3D1 APEX1 APPL1 ARCN1 ARF4 ARF5 ARIH1 ARPC1B ARPC2 ARPC4 ARRB1 ASCC3 ASNS ASPH ASPSCR1 ATIC ATL3 ATP1B1 ATP2A2 ATP5F1B ATP6V1A ATP6V1B2 ATP6V1E1 ATXN10 ATXN2 ATXN3 AUP1 BAG6 BASP1 BCAM BIRC2 BIRC6 BLVRA BRAP BRAT1 BUB3 CACYBP CALCOCO2 CALR CAMK2D CANX CAP1 CAPZA1 CAPZA2 CAPZB CCAR1 CCT2 CCT7 CCT8 CDC34 CDC37 CDC42 CDC42BPG CDH1 CDK12 CISD3 CKAP4 CKAP5 CLIC1 CLIC4 CLTC CLUH CNDP2 CNOT12 COMT COPA COPB1 COPB2 COPG1 COPS3 CORO1B COX4I1 CPNE3 CPSF3 CPSF6 CPT1A CRABP2 CRAT CREB3L4 CSDE1 CSE1L CSNK1A1 CSNK2B CSTF1 CTNNA1 CTNNB1 CTNND1 CTPS2 CUEDC1 CUL3 CYFIP1 DARS1 DAZAP1 DBNL DCTN1 DCTN4 DDB1 DDI2 DDX24 DDX52 DDX6 DHCR24 DHCR7 DHX15 DIAPH1 DIP2B DIS3 DLAT DNAJB1 DNAJB2 DOP1B DRG1 DYNC1H1 EEF1D EEF1G EIF2A EIF2AK2 EIF2S1 EIF2S2 EIF3A EIF3B EIF3G EIF3I EIF4A3 EIF4G2 EIF6 ELAPOR1 ELAVL1 ELOC ELP3 EPRS1 EPS15 EPS15L1 ERGIC1 ESRP1 ETF1 EZR FABP5 FADS2 FAF1 FAF2 FAM120A FASN FBP1 FDPS FLNA FLNB FUBP1 FUBP3 GAPDH GCN1 GDI2 GET3 GET4 GFM1 GFPT1 GLUL GMPPA GMPS GNAS GNB1 GNB2 GOLGA2 GOLGA3 GOLGB1 GPI GPNMB GPS1 GSN GSS GTF3C5 HADHA HADHB HAX1 HDAC6 HDLBP HECTD1 HECTD3 HERC2 HERC4 HIP1 HIP1R HK1 HLA-C HM13 HMGCS1 HMGCS2 HNRNPF HNRNPH2 HNRNPLL HNRNPM HSD17B12 HSD17B4 HSPA1A HSPA4 HSPA6 HSPD1 HSPH1 HTATSF1 IARS1 IARS2 IDH2 IMMT IMPA2 IMPDH2 IQGAP1 ITCH ITPR3 JUP KDM3B KDM5B KHDRBS1 KHSRP KIF2C KIF4A KIF5B KLC2 KPNA2 KPNB1 KTN1 LARP4 LASP1 LIG3 LIMA1 LMNA LMNB1 LMNB2 LPP LRBA LRRC59 LRRFIP1 LSR MACF1 MAGED2 MAP3K1 MAP4 MARCKS MARK2 MAT2A MCCC1 MCM4 MCM5 MCM6 MDH1 MIA2 MLF2 MRPL19 MRPL21 MRPS16 MRPS25 MSH6 MT-CO2 MTHFD1 MVD MYCBP2 MYH14 MYH9 MYL6 MYO1B MYO1C MYO5B MYO6 NAMPT NANS NAP1L4 NCKAP1 NEDD4L NPLOC4 NQO1 NSF NSFL1C NT5DC1 NUDC NUP155 NUP188 NUP205 NUP214 NUP62 NUP88 NUP93 OGA OLA1 OTUB1 OTUD5 PA2G4 PAFAH1B1 PAICS PCK2 PCM1 PCNA PCYT2 PDIA3 PDLIM5 PDXDC1 PEG10 PFKL PGD PGK1 PGM1 PHGDH PIGU PJA2 PKM PKP3 PKP4 PLA2G4E PLAA PLEC PNPLA2 POF1B POLD3 POLDIP3 POLR2B PPA1 PPDPF PPL PPM1G PPP1CA PPP2R1A PRDX5 PREX1 PRKDC PRKRA PRMT1 PRPF19 PRPF6 PRRC2A PSMA1 PSMA2 PSMA3 PSMA4 PSMA5 PSMB2 PSMB6 PSMB7 PSMC1 PSMC3 PSMD1 PSMD2 PSMD3 PSMD5 PSMG1 PSPC1 PTBP1 PUM1 PYGB RAB11FIP1 RAB14 RAB1A RAB1B RAB6A RAB7A RABEP2 RABGAP1 RABGEF1 RACGAP1 RACK1 RAD18 RAD21 RAD23A RAD23B RAD50 RARS1 RBBP4 RBBP7 RBCK1 RBM39 RCOR1 RELA RHOT2 RIOK3 RNF20 RNF213 RNF25 RNF31 RNF40 RNH1 RNPEP RPL22 RPL24 RPS10 RPS15A RPS16 RPS20 RPS27A RRM1 RTF2 RUVBL2 S100A14 S100A6 SACK1H SAE1 SAMD1 SBDS SDHA SEC13 SEC23A SEC24C SEC31A SEPTIN11 SERPINB6 SERPINH1 SET SETDB1 SF3B2 SFN SKP1 SLC12A2 SLC25A1 SLC25A3 SLC25A5 SLC3A2 SLC7A5 SMC4 SMCHD1 SMG8 SMN1 SNRNP200 SNRPD1 SNW1 SPAG9 SPRR1A SPRR2D SPTAN1 SPTBN1 SQSTM1 SRM SRP72 SRRM2 SSRP1 STARD10 STAT1 STIP1 STMN1 STMN3 SUCLA2 SUCLG1 SYNE1 TAGLN2 TARS1 TAX1BP1 TBC1D15 TC2N TCAF1 TJP1 TKT TLE3 TMEM33 TMPO TOLLIP TOM1 TOM1L1 TOM1L2 TPD52L2 TPI1 TPM3 TPP2 TPT1 TRAF2 TRAFD1 TRIM25 TRIM32 TRIP12 TRPC4AP TRPS1 TUBA1B TUBB TUBB3 TUBB4B TXLNA TXNL1 UBA1 UBA6 UBE2C UBE2D3 UBE2E2 UBE2E3 UBE2J1 UBE2M UBE2O UBE2S UBE2T UBE2Z UBE3A UBL4A UBQLN4 UBR2 UBR4 UBR5 UFD1 UGDH UQCRC1 USO1 USP11 USP14 USP24 USP5 USP7 USP9X VCP VDAC2 VPS13C VPS26A VPS29 VPS45 XRCC5 XRCC6 YARS1 YLPM1 YTHDF2 YWHAB YWHAE YWHAQ YWHAZ ZC3H11A ZC3HAV1 ZFR ZFYVE16 ZFYVE19 ZMYND8 ZNRD2 ZYX
Column: NIHMS68461-supplement-Supplementary_Table_3.xlsx-pINT_Analysis-Unnamed_1
Caption: identify and quantify changes in the ubiquitylome (Supplementary Fig. 7m and Supplementary Table 2, **3**)

Genes (232): ABCC3 ABCE1 ACACA AHSA1 AK1 ALB ALDH18A1 ANKRD13A AP3D1 APEX1 APPL1 ATP2A3 ATP6V1A ATP6V1H ATXN10 ATXN2L BIRC2 BIRC6 BLVRA BUB3 CAD CALCOCO2 CARM1 CCAR2 CCT4 CCT5 CCT6A CDC42 CDC5L CLINT1 CLUH CREB3L4 CSNK2B CSTF1 CTPS2 CUEDC1 DAZAP1 DCD DCTN4 DDX17 DDX23 DDX5 DIAPH1 DKC1 DNMT1 DYNC1I2 EEF1D EFTUD2 EHMT1 EIF3A EIF3G EIF4G2 EPPK1 EPS15L1 ERBB2 FAF2 FARSB FBL FLOT1 FSCN1 GCC2 GET4 GGCT GMPS GTF3C5 HECTD1 HECTD3 HNRNPM HRNR HSP90AA1 HSPA8 ITCH ITPR3 KIF1A KLC2 KRI1 KRT18 KRT19 KRT7 KRT8 LIG3 LIMA1 LRRC59 MAGED1 MAGED2 MARCKS MARCKSL1 MARK2 MCM2 MCM4 MCM5 MCM6 MCM7 MLF2 MVK NEDD8 NMNAT1 NOP2 NPLOC4 NRDC NSFL1C NUFIP2 NUP155 NUP62 OCLN PABPC4 PADI2 PAPSS1 PARP1 PCM1 PCNA PFN1 PGAM5 PIGU PJA2 POLI POLR2H PPM1G PPP2R1A PRPF8 PRRC2B PSMA2 PSMB3 PSMC1 PSMC4 PSMC5 PSMD1 PSMD4 PTGES3 PTMA PUM1 RAB5A RABEP1 RABEP2 RAD18 RAD23A RAD23B RAN RANBP2 RBCK1 RIOK3 RNF213 RNF25 RNF40 RPA1 RPL12 RPL24 RPRD2 RPS10 RPS11 RPS20 RPS21 RPS27A RUVBL1 S100A7 SAE1 SBDS SEC23A SEC24B SEPTIN11 SEPTIN9 SERPINH1 SETDB1 SF3B1 SF3B2 SHARPIN SLC1A5 SLC25A1 SMC4 SMCHD1 SNRPD1 SPAG9 SPINT2 SRM SRRT SRSF3 STARD10 STMN1 SUCLA2 SUMO1 SUMO2 SUPT16H TALDO1 TAX1BP1 TBC1D15 TCEAL4 TGM3 TLE3 TMPO TNPO1 TOM1L1 TRAF2 TRAFD1 TRIM28 TRIP12 TTN TXNL1 TYMP UBA6 UBAP2L UBE2A UBE2E1 UBE2E2 UBE2E3 UBE2G2 UBE2K UBE2L3 UBE2R2 UBE2S UBE2T UBE3A UBR4 UBR5 UBXN1 UGDH USP13 USP15 USP24 USP5 USP9X VAPB VCP VPS13C WRNIP1 XRCC5 XRCC6 XRN2 YTHDF2 ZC3H11A ZC3H14 ZC3HAV1 ZFR
Column: NIHMS68461-supplement-Supplementary_Table_3.xlsx-pINT_Analysis-Unnamed_3
Caption: identify and quantify changes in the ubiquitylome (Supplementary Fig. 7m and Supplementary Table 2, **3**)

Genes (274): ABCD3 ACBD3 ACLY ACOT7 ACSL3 ACSS2 ADAR ADNP ADSS2 ALDH9A1 ALDOC ANK3 ANKRD13D AP1G2 AP1M2 AP2A1 APEX1 APPL1 ARPC2 ARRB1 ASCC3 ASNS ATIC ATP6V1A ATP6V1B2 ATXN10 BAG6 BASP1 BCAM BIRC2 BRAT1 BUB3 CALCOCO2 CAP1 CAPZA2 CCAR1 CCT8 CDC37 CDC42 CDH1 CDK12 CKAP5 CLIC4 CLTC CLUH CNOT12 COPA COPB2 COPG1 COPS3 CORO1B CPNE3 CPSF3 CPT1A CREB3L4 CSDE1 CSE1L CSTF1 CTNNA1 CTNNB1 CTNND1 CTPS2 CUEDC1 DCTN4 DDB1 DHCR7 DIP2B DIS3 DLAT DNAJB1 DOP1B EIF2AK2 EIF4A3 EIF4G2 ELAPOR1 ELAVL1 ELOC ELP3 EPRS1 EPS15 EPS15L1 ERGIC1 ETF1 EZR FADS2 FAF1 FAF2 FAM120A FLNB GAPDH GCN1 GDI2 GET3 GET4 GOLGA2 GOLGA3 GOLGB1 GPNMB GPS1 GSN GSS HADHA HAX1 HDAC6 HDLBP HECTD3 HERC4 HIP1R HK1 HM13 HMGCS1 HMGCS2 HNRNPH2 HSPA1A IARS1 IARS2 ITCH ITPR3 KDM3B KDM5B KIF2C KIF4A KIF5B KLC2 KPNA2 KTN1 LARP4 LIG3 LIMA1 LMNA LMNB1 LMNB2 LRBA LRRFIP1 LSR MACF1 MAP4 MARCKS MARK2 MCCC1 MIA2 MVD MYCBP2 MYO1B MYO5B MYO6 NANS NAP1L4 NCKAP1 NEDD4L NPLOC4 NQO1 NT5DC1 NUP188 NUP214 NUP62 NUP88 NUP93 OGA OLA1 PAFAH1B1 PCNA PDLIM5 PDXDC1 PEG10 PFKL PGD PGM1 PHGDH PKP4 PNPLA2 POLR2B PPA1 PPDPF PPL PPM1G PPP2R1A PREX1 PRKRA PRMT1 PSMA2 PSMA4 PSMA5 PSMB7 PSMC1 PSMD5 PSPC1 PUM1 RAB14 RAB1A RAB7A RABEP2 RABGAP1 RABGEF1 RACGAP1 RAD18 RAD23A RAD23B RAD50 RELA RNF213 RPL22 RPL24 RPS15A RPS27A RRM1 RTF2 RUVBL2 SACK1H SEC13 SEC24C SEC31A SEPTIN11 SERPINB6 SERPINH1 SF3B2 SFN SLC25A5 SLC3A2 SMCHD1 SMG8 SMN1 SNRPD1 SPAG9 SPTAN1 SPTBN1 SRRM2 STAT1 STIP1 STMN1 STMN3 SUCLA2 TAX1BP1 TBC1D15 TJP1 TKT TMEM33 TOM1L1 TOM1L2 TPD52L2 TPI1 TPM3 TRAF2 TRIM25 TRIM32 TRPC4AP TUBB TUBB3 TXLNA UBA1 UBA6 UBE2C UBE2D3 UBE2E2 UBE2E3 UBQLN4 UBR2 UBR4 UFD1 USO1 USP14 USP24 USP5 USP9X VPS13C VPS26A YWHAQ YWHAZ ZC3H11A ZC3HAV1 ZFR ZFYVE19 ZNRD2 ZYX
Column: NIHMS68461-supplement-Supplementary_Table_3.xlsx-pINT_Analysis-Unnamed_5
Caption: identify and quantify changes in the ubiquitylome (Supplementary Fig. 7m and Supplementary Table 2, **3**)

Genes (579): AARS1 ABCD3 ABCE1 ACAD9 ACAT2 ACBD3 ACLY ACOT7 ACP3 ACSL1 ACSL3 ACSS2 ACTN1 ACTN4 ACTR2 ADAR ADNP ADRM1 ADSS2 ALDH9A1 ALDOA ALDOC ALOX15B AMBRA1 AMFR ANK3 ANKRD13A ANKRD13D ANXA5 ANXA7 AP1G2 AP1M2 AP2A1 AP2S1 AP3D1 APEX1 APPL1 ARCN1 ARF4 ARF5 ARIH1 ARPC1B ARPC2 ARPC4 ARRB1 ASCC3 ASNS ASPH ASPSCR1 ATIC ATL3 ATP1B1 ATP2A2 ATP5F1B ATP6V1A ATP6V1B2 ATP6V1E1 ATXN10 ATXN2 ATXN3 AUP1 BAG6 BASP1 BCAM BCAP31 BIRC2 BIRC6 BLVRA BRAP BRAT1 BUB3 CACYBP CALCOCO2 CALR CAMK2D CANX CAP1 CAPZA1 CAPZA2 CAPZB CCAR1 CCT2 CCT7 CCT8 CDC34 CDC37 CDC42 CDC42BPG CDH1 CDK12 CISD3 CKAP4 CKAP5 CLIC1 CLIC4 CLTC CLUH CNDP2 CNOT12 COMT COPA COPB1 COPB2 COPG1 COPS3 CORO1B COX4I1 CPNE3 CPSF3 CPSF6 CPT1A CRABP2 CRAT CREB3L4 CSDE1 CSE1L CSNK1A1 CSNK2B CSTF1 CTNNA1 CTNNB1 CTNND1 CTPS2 CUEDC1 CUL3 CYFIP1 DARS1 DAZAP1 DBNL DCTN1 DCTN4 DDB1 DDI2 DDX24 DDX52 DDX6 DECR1 DHCR24 DHCR7 DHX15 DIAPH1 DIP2B DIS3 DLAT DNAJB1 DNAJB2 DOP1B DRG1 DYNC1H1 EEF1D EEF1G EHMT1 EIF2A EIF2AK2 EIF2S1 EIF2S2 EIF3A EIF3B EIF3G EIF3I EIF4A3 EIF4G2 EIF6 ELAPOR1 ELAVL1 ELOC ELP3 EPPK1 EPRS1 EPS15 EPS15L1 ERGIC1 ESRP1 ETF1 EZR FABP5 FADS2 FAF1 FAF2 FAM120A FASN FBP1 FDPS FLNA FLNB FUBP1 FUBP3 GAPDH GCN1 GDI2 GET3 GET4 GFM1 GFPT1 GLUL GMPPA GMPS GNAS GNB1 GNB2 GOLGA2 GOLGA3 GOLGB1 GPI GPNMB GPS1 GSN GSS GTF3C5 HADHA HADHB HAX1 HDAC6 HDLBP HECTD1 HECTD3 HERC2 HERC4 HIP1 HIP1R HK1 HLA-C HM13 HMGCS1 HMGCS2 HNRNPF HNRNPH2 HNRNPLL HNRNPM HSD17B12 HSD17B4 HSPA1A HSPA4 HSPA6 HSPD1 HSPH1 HTATSF1 IARS1 IARS2 IDH2 IMMT IMPA2 IMPDH2 IQGAP1 ITCH ITPR3 JUP KDM3B KDM5B KHDRBS1 KHSRP KIF2C KIF4A KIF5B KLC2 KPNA2 KPNB1 KTN1 LARP4 LASP1 LIG3 LIMA1 LMNA LMNB1 LMNB2 LPP LRBA LRRC59 LRRFIP1 LSR MACF1 MAGED2 MAP3K1 MAP4 MARCKS MARK2 MAT2A MCCC1 MCM4 MCM5 MCM6 MDH1 MDH2 MIA2 MLF2 MRPL19 MRPL21 MRPS16 MRPS25 MSH6 MT-CO2 MTA2 MTHFD1 MVD MYCBP2 MYH14 MYH9 MYL6 MYO1B MYO1C MYO5B MYO6 NAMPT NANS NAP1L4 NARS1 NCKAP1 NEDD4L NPLOC4 NQO1 NSF NSFL1C NT5DC1 NUDC NUP155 NUP188 NUP205 NUP214 NUP62 NUP88 NUP93 OGA OGT OLA1 OTUB1 OTUD5 PA2G4 PAFAH1B1 PAICS PAPSS1 PCK2 PCM1 PCNA PCYT2 PDCD6IP PDIA3 PDLIM5 PDXDC1 PEG10 PFKL PGD PGK1 PGM1 PHGDH PIGU PJA2 PKM PKP3 PKP4 PLA2G4E PLAA PLEC PNPLA2 POF1B POLD3 POLDIP3 POLR2B PPA1 PPDPF PPL PPM1G PPP1CA PPP2R1A PRDX5 PRDX6 PREX1 PRKDC PRKRA PRMT1 PRPF19 PRPF6 PRRC2A PSMA1 PSMA2 PSMA3 PSMA4 PSMA5 PSMB1 PSMB2 PSMB6 PSMB7 PSMC1 PSMC3 PSMD1 PSMD2 PSMD3 PSMD5 PSMG1 PSPC1 PTBP1 PUM1 PYGB RAB11FIP1 RAB14 RAB1A RAB1B RAB6A RAB7A RABEP2 RABGAP1 RABGEF1 RACGAP1 RACK1 RAD18 RAD21 RAD23A RAD23B RAD50 RARS1 RBBP4 RBBP7 RBCK1 RBM39 RCOR1 RELA RHOT2 RIOK3 RNF20 RNF213 RNF25 RNF31 RNF40 RNH1 RNPEP RPL22 RPL24 RPS10 RPS15A RPS16 RPS20 RPS27A RRM1 RTF2 RUVBL2 S100A14 S100A6 SACK1H SAE1 SAMD1 SBDS SDHA SEC13 SEC23A SEC24C SEC31A SEPTIN11 SEPTIN7 SERPINB6 SERPINH1 SET SETDB1 SF3B2 SFN SKP1 SLC12A2 SLC12A7 SLC25A1 SLC25A3 SLC25A5 SLC3A2 SLC7A5 SMC4 SMCHD1 SMG8 SMN1 SNRNP200 SNRPD1 SNW1 SORD SPAG9 SPRR1A SPRR2D SPTAN1 SPTBN1 SQSTM1 SRM SRP72 SRRM2 SSRP1 STARD10 STAT1 STIP1 STMN1 STMN3 SUCLA2 SUCLG1 SUMO2 SYNE1 TAGLN2 TARS1 TAX1BP1 TBC1D15 TC2N TCAF1 TES TJP1 TKT TLE3 TMEM33 TMPO TOLLIP TOM1 TOM1L1 TOM1L2 TPD52L2 TPI1 TPM3 TPP2 TPT1 TRAF2 TRAFD1 TRIM25 TRIM32 TRIP12 TRPC4AP TRPS1 TUBA1B TUBB TUBB3 TUBB4B TXLNA TXNL1 UBA1 UBA6 UBAP2L UBE2C UBE2D3 UBE2E2 UBE2E3 UBE2G1 UBE2J1 UBE2K UBE2M UBE2O UBE2R2 UBE2S UBE2T UBE2Z UBE3A UBL4A UBQLN4 UBR2 UBR4 UBR5 UFD1 UGDH UQCRC1 USO1 USP11 USP14 USP24 USP5 USP7 USP9X VCP VDAC2 VPS13C VPS26A VPS29 VPS45 WDR1 XRCC5 XRCC6 YARS1 YLPM1 YTHDF2 YWHAB YWHAE YWHAG YWHAQ YWHAZ ZC3H11A ZC3HAV1 ZFR ZFYVE16 ZFYVE19 ZMYND8 ZNRD2 ZYX
Column: NIHMS68461-supplement-Supplementary_Table_3.xlsx-LFQ_pINT_Analysis-Unnamed_1
Caption: identify and quantify changes in the ubiquitylome (Supplementary Fig. 7m and Supplementary Table 2, **3**)

Genes (275): ABCC3 ABCE1 ACACA ACTR3 ADRM1 AHSA1 AK1 ALB ALDH18A1 ANKRD13A ANKRD13D AP3D1 APEX1 APPL1 ATP2A3 ATP6V1A ATP6V1H ATXN10 ATXN2L BAG6 BIRC2 BIRC6 BLVRA BUB3 CAD CALCOCO2 CARM1 CCAR2 CCT4 CCT5 CCT6A CCT7 CDC34 CDC42 CDC5L CLINT1 CLUH CPT1A CREB3L4 CSNK2B CSTF1 CTNND1 CTPS2 CUEDC1 DAZAP1 DCD DCTN4 DDI2 DDX17 DDX23 DDX5 DIAPH1 DKC1 DNAJB2 DNMT1 DYNC1I2 EBNA1BP2 EEF1D EFTUD2 EHMT1 EIF2S2 EIF3A EIF3G EIF4G1 EIF4G2 EPPK1 EPS15L1 ERBB2 FAF2 FARSB FBL FLOT1 FSCN1 GCC2 GET4 GFPT1 GGCT GIT1 GMPS GOLGB1 GTF3C5 HECTD1 HECTD3 HNRNPM HRNR HSP90AA1 HSPA8 HUWE1 ITCH ITPR3 KHSRP KIF1A KLC2 KRI1 KRT18 KRT19 KRT7 KRT8 LIG3 LIMA1 LPP LRRC59 MAGED1 MAGED2 MARCKS MARCKSL1 MARK2 MAT2A MCM2 MCM4 MCM5 MCM6 MCM7 MLF2 MTHFD1 MVK NEDD8 NMNAT1 NOP2 NPLOC4 NRDC NSFL1C NUFIP2 NUP155 NUP205 NUP62 OCLN OTUD5 PABPC4 PADI2 PAPSS1 PARP1 PCM1 PCNA PDHA1 PFN1 PGAM5 PIGU PJA2 POLI POLR2H PPM1G PPP2R1A PRKDC PRPF8 PRRC2B PSMA2 PSMB3 PSMC1 PSMC2 PSMC4 PSMC5 PSMD1 PSMD4 PTGES3 PTMA PUM1 PYGB RAB5A RABEP1 RABEP2 RABGEF1 RAD18 RAD23A RAD23B RAN RANBP2 RBCK1 RIOK3 RNF213 RNF25 RNF31 RNF40 RPA1 RPL12 RPL24 RPRD2 RPS10 RPS11 RPS20 RPS21 RPS27A RUVBL1 S100A7 SAE1 SBDS SEC23A SEC24B SEC24C SEC31A SEPTIN11 SEPTIN9 SERPINH1 SETDB1 SF3B1 SF3B2 SHARPIN SLC12A2 SLC1A5 SLC25A1 SMC4 SMCHD1 SNRPD1 SPAG9 SPINT2 SQSTM1 SRM SRRT SRSF3 STARD10 STMN1 SUCLA2 SUMO1 SUMO2 SUPT16H TALDO1 TAX1BP1 TBC1D15 TCAF1 TCEAL4 TGM3 TLE3 TMPO TNPO1 TOM1L1 TRAF2 TRAFD1 TRIM25 TRIM28 TRIP12 TTN TXNDC17 TXNL1 TYMP UBA6 UBAP2L UBE2A UBE2D3 UBE2E1 UBE2E2 UBE2E3 UBE2G1 UBE2G2 UBE2K UBE2L3 UBE2R2 UBE2S UBE2T UBE2Z UBE3A UBL4A UBR4 UBR5 UBXN1 UGDH USP13 USP14 USP15 USP24 USP5 USP7 USP9X VAPB VCP VPS13C WRNIP1 XRCC5 XRCC6 XRN2 YLPM1 YTHDF2 ZC3H11A ZC3H14 ZC3HAV1 ZFR
Column: NIHMS68461-supplement-Supplementary_Table_3.xlsx-LFQ_pINT_Analysis-Unnamed_3
Caption: identify and quantify changes in the ubiquitylome (Supplementary Fig. 7m and Supplementary Table 2, **3**)

Genes (319): AARS1 ABCD3 ACBD3 ACLY ACOT7 ACSL3 ACSS2 ACTN4 ADAR ADNP ADSS2 ALDH9A1 ALDOC ANK3 ANKRD13D AP1G2 AP1M2 AP2A1 APEX1 APPL1 ARIH1 ARPC2 ARRB1 ASCC3 ASNS ATIC ATP6V1A ATP6V1B2 ATXN10 BAG6 BASP1 BCAM BCAP31 BIRC2 BIRC6 BRAP BRAT1 BUB3 CALCOCO2 CAP1 CAPZA2 CCAR1 CCT8 CDC34 CDC37 CDC42 CDH1 CDK12 CKAP5 CLIC4 CLTC CLUH CNOT12 COPA COPB2 COPG1 COPS3 CORO1B CPNE3 CPSF3 CPT1A CRAT CREB3L4 CSDE1 CSE1L CSTF1 CTNNA1 CTNNB1 CTNND1 CTPS2 CUEDC1 CYFIP1 DCTN4 DDB1 DDX6 DHCR7 DIAPH1 DIP2B DIS3 DLAT DNAJB1 DOP1B EHMT1 EIF2AK2 EIF3A EIF3G EIF4A3 EIF4G2 ELAPOR1 ELAVL1 ELOC ELP3 EPRS1 EPS15 EPS15L1 ERGIC1 ETF1 EZR FADS2 FAF1 FAF2 FAM120A FLNB GAPDH GCN1 GDI2 GET3 GET4 GFPT1 GOLGA2 GOLGA3 GOLGB1 GPNMB GPS1 GSN GSS HADHA HAX1 HDAC6 HDLBP HECTD3 HERC4 HIP1R HK1 HM13 HMGCS1 HMGCS2 HNRNPH2 HSPA1A HSPA6 HSPH1 IARS1 IARS2 ITCH ITPR3 KDM3B KDM5B KHSRP KIF2C KIF4A KIF5B KLC2 KPNA2 KTN1 LARP4 LASP1 LIG3 LIMA1 LMNA LMNB1 LMNB2 LRBA LRRFIP1 LSR MACF1 MAP4 MARCKS MARK2 MCCC1 MIA2 MVD MYCBP2 MYO1B MYO5B MYO6 NAMPT NANS NAP1L4 NARS1 NCKAP1 NEDD4L NPLOC4 NQO1 NT5DC1 NUP188 NUP214 NUP62 NUP88 NUP93 OGA OGT OLA1 PAFAH1B1 PAPSS1 PCNA PDLIM5 PDXDC1 PEG10 PFKL PGD PGM1 PHGDH PKP4 PNPLA2 POLR2B PPA1 PPDPF PPL PPM1G PPP2R1A PRDX6 PREX1 PRKRA PRMT1 PSMA2 PSMA4 PSMA5 PSMB1 PSMB6 PSMB7 PSMC1 PSMD5 PSPC1 PUM1 RAB14 RAB1A RAB1B RAB7A RABEP2 RABGAP1 RABGEF1 RACGAP1 RAD18 RAD23A RAD23B RAD50 RELA RNF213 RNF40 RNH1 RPL22 RPL24 RPS15A RPS27A RRM1 RTF2 RUVBL2 SACK1H SBDS SEC13 SEC24C SEC31A SEPTIN11 SEPTIN7 SERPINB6 SERPINH1 SF3B2 SFN SLC12A2 SLC12A7 SLC25A5 SLC3A2 SMCHD1 SMG8 SMN1 SNRPD1 SORD SPAG9 SPTAN1 SPTBN1 SRRM2 SSRP1 STAT1 STIP1 STMN1 STMN3 SUCLA2 TAX1BP1 TBC1D15 TES TJP1 TKT TMEM33 TOLLIP TOM1L1 TOM1L2 TPD52L2 TPI1 TPM3 TRAF2 TRIM25 TRIM32 TRPC4AP TUBA1B TUBB TUBB3 TUBB4B TXLNA UBA1 UBA6 UBAP2L UBE2C UBE2D3 UBE2E2 UBE2E3 UBE2O UBE2S UBE2T UBL4A UBQLN4 UBR2 UBR4 UFD1 UGDH USO1 USP14 USP24 USP5 USP9X VPS13C VPS26A YWHAQ YWHAZ ZC3H11A ZC3HAV1 ZFR ZFYVE19 ZNRD2 ZYX
Column: NIHMS68461-supplement-Supplementary_Table_3.xlsx-LFQ_pINT_Analysis-Unnamed_5
Caption: identify and quantify changes in the ubiquitylome (Supplementary Fig. 7m and Supplementary Table 2, **3**)

Genes (382): ACBD5 ACLY ACSL1 ACTB ACVR1B ADNP AHNAK AIMP2 ALDOA ANK3 ANO6 ANXA2 ANXA7 AP1M2 AP2B1 AP3B1 ARCN1 ARF3 ARF4 ARF6 ARHGDIA ARHGEF5 ATP1A1 ATP1B1 ATP6V0A2 ATP6V0A4 BAIAP2L1 BASP1 BCAS1 BRAP BUD31 CACFD1 CACYBP CALCOCO2 CALM1 CALML5 CBX1 CBX5 CCAR2 CCDC50 CCT3 CD99 CDC42 CDC73 CDH1 CDH3 CDK1 CENPL CFL1 CHMP1B CLTC CNOT12 COMT COPA COPS2 COPS3 CPNE3 CSNK1A1 CSNK2A3 CTNNA1 CTNND1 CYP51A1 DAG1 DAXX DAZAP2 DBI DCUN1D1 DDB1 DDI2 DDRGK1 DHRSX DHX9 DIP2B DNAJA1 DNAJB1 DNAJB2 DSG2 DSP DYNC1I2 DYNLL2 EEF1D EFHD1 EGFR EID1 EIF3A EIF4A1 EIF4G1 ELAPOR1 EMB ENO1 EPCAM EPHB3 EPS15 EPS15L1 ERBB2 ESYT1 F11R FADS2 FAF1 FANCD2 FANCI FASN GAPDH GDI2 GINM1 GLUL GMPS GNB1 GNB2 GNG5 GPNMB GPR157 GPRC5C GTF2B H1-5 H2AC4 H2AX H3-3A HAT1 HERC2 HGS HIF1A HK1 HMGCR HNRNPC HNRNPU HNRNPUL1 HSP90AA1 HSP90AB1 HSPA1A HSPA8 HSPB1 HUWE1 IDH1 IFNGR1 IMPDH1 INTS10 IQGAP1 IST1 ITCH ITGB1 ITPA KARS1 KDELR2 KDELR3 KEAP1 KHNYN KIF20A KIF23 KIF5B KLRG2 KPNA2 LAMTOR1 LAPTM4A LAPTM4B LGALS8 LMBRD2 LMNA LMNB1 LMNB2 LPCAT1 LRRC58 LSR MACROH2A1 MAD2L1 MCL1 MCRS1 MIB1 MIS18A MORF4L1 MPZL1 MREG MTCH1 MUC1 MVD MYL12B MYO1B MYOF NAE1 NAPA NDFIP1 NEDD4L NEDD8 NME3 NMNAT1 NOTCH1 NPLOC4 NQO1 NSFL1C NUCLEOLIN NUDT5 NUMA1 NUP98 PAPSS1 PCM1 PCNA PDCD6 PDXDC1 PFN2 PGAM4 PGK1 PGRMC1 PKM PKP2 PLAA PLCXD1 PLD3 PLIN2 PLXNB2 PLXND1 PMVK PODXL POF1B POLA2 POLI PPIA PPP2CA PRKAR1B PRR11 PRXL2B PSMA1 PSMA4 PSMA6 PSMB3 PSMC1 PSMC2 PSMD1 PSMD2 PSMD3 PSMD7 PSMD8 PSMG2 PTBP3 PTPN23 PTPRF PTPRK PTPRS PUF60 RAB13 RAB27B RAB6A RAB7A RABAC1 RABEP2 RACGAP1 RACK1 RAD21 RAD23A RAD23B RAE1 RAN RAVER1 RBM4 RBMXL1 RCC2 RDH11 RHOA RHOD RNF13 RNF149 RNF223 RPA1 RPL11 RPL12 RPL15 RPL18 RPL19 RPL4 RPL9 RPLP0 RPLP2 RPN1 RPS10 RPS19 RPS2 RPS20 RPS3 RRM2 RTL8A S100A11 S100A16 S100A6 SAE1 SCAMP1 SCAMP3 SCAMP4 SCD SCP2 SDC1 SDC2 SDC4 SEC23IP SEH1L SEPTIN7 SF3A1 SF3B3 SF3B6 SFT2D3 SIN3A SKP1 SLC12A4 SLC12A7 SLC19A1 SLC1A5 SLC27A3 SLC2A1 SLC35E2B SLC3A2 SLC43A1 SLC4A2 SLC5A6 SLC7A5 SLFN5 SMARCC2 SMC4 SMIM14 SMIM22 SNRPE SNX27 SNX8 SPINT2 SPRTN SQSTM1 SRCIN1 SSB STX16 SUB1 SUPT16H SYAP1 TAX1BP1 TDP2 THOC3 THTPA TKT TMEM106C TMEM165 TMEM192 TMEM248 TMEM45B TMEM51 TMEM87A TMPO TNPO1 TOM1 TOM1L1 TOM1L2 TPM3 TPT1 TRMT112 TSG101 TSN TUBA1B TXNDC17 TXNIP UBAP1 UBC UBE2H UBE2N UBE2Z UBQLN1 UBQLN2 UBXN7 UPF1 USO1 USP5 USP9X VAMP2 VAMP7 VAMP8 VAV2 VCL VCP WIPI2 WWP1 XPC XRCC5 YBX1 YBX3 YES1 YWHAZ ZC3H11A ZMPSTE24
Column: NIHMS68461-supplement-Supplementary_Table_3.xlsx-DiGly_Analysis-Unnamed_1
Caption: identify and quantify changes in the ubiquitylome (Supplementary Fig. 7m and Supplementary Table 2, **3**)

Genes (8): ABCC3 ADAR CACYBP CPNE3 DDR1 PEG10 PSMD1 SMARCC1
Column: NIHMS68461-supplement-Supplementary_Table_3.xlsx-DiGly_Analysis-Unnamed_3
Caption: identify and quantify changes in the ubiquitylome (Supplementary Fig. 7m and Supplementary Table 2, **3**)

Genes (279): ACLY ACSL1 ACTB ACVR1B ADNP AHNAK ANK3 ANXA7 AP1M2 AP3B1 ARCN1 ARF3 ARF4 ARF6 ARHGDIA ATP1A1 ATP1B1 ATP6V0A2 BASP1 BCAS1 BRAP BUD31 CACFD1 CALCOCO2 CALM1 CBX1 CBX5 CCAR2 CCT3 CD99 CDC73 CDH3 CDK1 CENPL CFL1 CLTC CNOT12 COMT COPA COPS3 CPNE3 CSNK1A1 CSNK2A3 CTNNA1 CTNND1 CYP51A1 DAG1 DAXX DBI DCUN1D1 DDB1 DDRGK1 DHRSX DHX9 DIP2B DNAJA1 DNAJB2 DSG2 DSP DYNC1I2 DYNLL2 EFHD1 EGFR EIF3A EIF4A1 ELAPOR1 EMB ENO1 EPCAM ESYT1 F11R FAF1 FASN GAPDH GDI2 GINM1 GLUL GNB1 GPRC5C GTF2B H2AC4 H2AX H3-3A HAT1 HERC2 HIF1A HK1 HNRNPC HNRNPUL1 HSP90AA1 HSP90AB1 HSPA1A HSPA8 HSPB1 HUWE1 IDH1 IFNGR1 IMPDH1 INTS10 IQGAP1 ITCH ITGB1 ITPA KARS1 KDELR2 KEAP1 KHNYN KIF20A KIF5B KLRG2 KPNA2 LAMTOR1 LAPTM4A LAPTM4B LGALS8 LMNA LMNB1 LMNB2 LPCAT1 LSR MACROH2A1 MAD2L1 MIB1 MIS18A MPZL1 MREG MVD MYO1B NAE1 NAPA NDFIP1 NEDD4L NEDD8 NME3 NOTCH1 NPLOC4 NQO1 NSFL1C NUCLEOLIN NUMA1 NUP98 PAPSS1 PCM1 PCNA PDCD6 PGK1 PGRMC1 PKM PKP2 PLCXD1 PLD3 PLXNB2 PLXND1 PMVK PODXL POLA2 POLI PPIA PPP2CA PRXL2B PSMA4 PSMA6 PSMB3 PSMC1 PSMD2 PSMD3 PSMD7 PSMG2 PTPN23 PTPRF PTPRK PTPRS PUF60 RAB13 RAB27B RAB6A RAB7A RABAC1 RACK1 RAD21 RAD23A RAD23B RAE1 RAN RBM4 RBMXL1 RCC2 RDH11 RHOA RNF149 RNF223 RPA1 RPL12 RPL15 RPL18 RPL19 RPL4 RPL9 RPLP0 RPN1 RPS10 RPS19 RPS2 RPS3 RTL8A S100A11 SAE1 SCAMP1 SCAMP3 SCAMP4 SCD SCP2 SDC1 SDC4 SEH1L SEPTIN7 SF3A1 SF3B6 SFT2D3 SIN3A SKP1 SLC12A7 SLC1A5 SLC43A1 SLC4A2 SLFN5 SMARCC2 SMC4 SMIM22 SNX27 SNX8 SPINT2 SPRTN SQSTM1 SSB STX16 SUB1 SYAP1 TAX1BP1 TDP2 THOC3 THTPA TKT TMEM106C TMEM165 TMEM192 TMEM248 TMEM45B TMEM51 TNPO1 TOM1L1 TOM1L2 TPM3 TPT1 TSN TXNDC17 TXNIP UBAP1 UBC UBE2H UBE2Z UBQLN1 UBQLN2 UPF1 USO1 USP5 USP9X VAV2 VCL VCP WIPI2 WWP1 XPC XRCC5 YBX1 YES1 YWHAZ ZC3H11A ZMPSTE24
Column: NIHMS68461-supplement-Supplementary_Table_3.xlsx-DiGly_Analysis-Unnamed_5
Caption: identify and quantify changes in the ubiquitylome (Supplementary Fig. 7m and Supplementary Table 2, **3**)

Genes (832): AARS1 ABCD3 ABCE1 ACAD9 ACAT2 ACBD3 ACBD5 ACLY ACOT7 ACP3 ACSL1 ACSL3 ACSS2 ACTN1 ACTN4 ACTR2 ACVR1B ADAR ADNP ADRM1 ADSS2 AHNAK AIMP2 ALDH9A1 ALDOA ALDOC ALOX15B AMBRA1 AMFR ANK3 ANKRD13A ANKRD13D ANO6 ANXA5 ANXA7 AP1G2 AP1M2 AP2A1 AP2B1 AP2S1 AP3B1 AP3D1 APEX1 APPL1 ARCN1 ARF4 ARF5 ARF6 ARHGDIA ARHGEF5 ARIH1 ARPC1B ARPC2 ARPC4 ARRB1 ASCC3 ASNS ASPH ASPSCR1 ATIC ATL3 ATP1B1 ATP2A2 ATP5F1B ATP6V0A2 ATP6V0A4 ATP6V1A ATP6V1B2 ATP6V1E1 ATXN10 ATXN2 ATXN3 AUP1 BAG6 BAIAP2L1 BASP1 BCAM BCAP31 BCAS1 BIRC2 BIRC6 BLVRA BRAP BRAT1 BUB3 BUD31 CACFD1 CACYBP CALCOCO2 CALM1 CALML5 CALR CAMK2D CANX CAP1 CAPZA1 CAPZA2 CAPZB CBX1 CBX5 CCAR1 CCAR2 CCDC50 CCT2 CCT3 CCT7 CCT8 CD99 CDC34 CDC37 CDC42 CDC42BPG CDC73 CDH1 CDH3 CDK1 CDK12 CENPL CFL1 CHMP1B CISD3 CKAP4 CKAP5 CLIC1 CLIC4 CLTC CLUH CNDP2 CNOT12 COMT COPA COPB1 COPB2 COPG1 COPS2 COPS3 CORO1B COX4I1 CPNE3 CPSF3 CPSF6 CPT1A CRABP2 CRAT CREB3L4 CSDE1 CSE1L CSNK1A1 CSNK2A3 CSNK2B CSTF1 CTNNA1 CTNNB1 CTNND1 CTPS2 CUEDC1 CUL3 CYFIP1 CYP51A1 DAG1 DARS1 DAXX DAZAP1 DAZAP2 DBI DBNL DCTN1 DCTN4 DCUN1D1 DDB1 DDI2 DDRGK1 DDX24 DDX52 DDX6 DECR1 DHCR24 DHCR7 DHRSX DHX15 DHX9 DIAPH1 DIP2B DIS3 DLAT DNAJA1 DNAJB1 DNAJB2 DOP1B DRG1 DSG2 DSP DYNC1H1 DYNC1I2 EEF1D EEF1G EFHD1 EGFR EHMT1 EID1 EIF2A EIF2AK2 EIF2S1 EIF2S2 EIF3A EIF3B EIF3G EIF3I EIF4A3 EIF4G1 EIF4G2 EIF6 ELAPOR1 ELAVL1 ELOC ELP3 EMB ENO1 EPCAM EPHB3 EPPK1 EPRS1 EPS15 EPS15L1 ERBB2 ERGIC1 ESRP1 ESYT1 ETF1 EZR F11R FABP5 FADS2 FAF1 FAF2 FAM120A FANCD2 FANCI FASN FBP1 FDPS FLNA FLNB FUBP1 FUBP3 GAPDH GCN1 GDI2 GET3 GET4 GFM1 GFPT1 GINM1 GLUL GMPPA GMPS GNAS GNB1 GNB2 GNG5 GOLGA2 GOLGA3 GOLGB1 GPI GPNMB GPR157 GPRC5C GPS1 GSN GSS GTF2B GTF3C5 H1-5 HADHA HADHB HAT1 HAX1 HDAC6 HDLBP HECTD1 HECTD3 HERC2 HERC4 HGS HIF1A HIP1 HIP1R HK1 HLA-C HM13 HMGCR HMGCS1 HMGCS2 HNRNPC HNRNPF HNRNPH2 HNRNPLL HNRNPM HNRNPU HNRNPUL1 HSD17B12 HSD17B4 HSP90AA1 HSP90AB1 HSPA1A HSPA4 HSPA6 HSPA8 HSPB1 HSPD1 HSPH1 HTATSF1 HUWE1 IARS1 IARS2 IDH1 IDH2 IFNGR1 IMMT IMPA2 IMPDH1 IMPDH2 INTS10 IQGAP1 IST1 ITCH ITGB1 ITPA ITPR3 JUP KARS1 KDELR2 KDELR3 KDM3B KDM5B KEAP1 KHDRBS1 KHNYN KHSRP KIF20A KIF23 KIF2C KIF4A KIF5B KLC2 KLRG2 KPNA2 KPNB1 KTN1 LAMTOR1 LAPTM4A LAPTM4B LARP4 LASP1 LGALS8 LIG3 LIMA1 LMBRD2 LMNA LMNB1 LMNB2 LPCAT1 LPP LRBA LRRC58 LRRC59 LRRFIP1 LSR MACF1 MAD2L1 MAGED2 MAP3K1 MAP4 MARCKS MARK2 MAT2A MCCC1 MCL1 MCM4 MCM5 MCM6 MCRS1 MDH1 MDH2 MIA2 MIB1 MIS18A MLF2 MORF4L1 MPZL1 MREG MRPL19 MRPL21 MRPS16 MRPS25 MSH6 MT-CO2 MTA2 MTCH1 MTHFD1 MUC1 MVD MYCBP2 MYH14 MYH9 MYL6 MYO1B MYO1C MYO5B MYO6 MYOF NAE1 NAMPT NANS NAP1L4 NAPA NARS1 NCKAP1 NDFIP1 NEDD4L NEDD8 NME3 NMNAT1 NOTCH1 NPLOC4 NQO1 NSF NSFL1C NT5DC1 NUCLEOLIN NUDC NUDT5 NUMA1 NUP155 NUP188 NUP205 NUP214 NUP62 NUP88 NUP93 NUP98 OGA OGT OLA1 OTUB1 OTUD5 PA2G4 PAFAH1B1 PAICS PAPSS1 PCK2 PCM1 PCNA PCYT2 PDCD6 PDCD6IP PDIA3 PDLIM5 PDXDC1 PEG10 PFKL PFN2 PGAM4 PGD PGK1 PGM1 PGRMC1 PHGDH PIGU PJA2 PKM PKP2 PKP3 PKP4 PLA2G4E PLAA PLCXD1 PLD3 PLEC PLIN2 PLXNB2 PLXND1 PMVK PNPLA2 PODXL POF1B POLA2 POLD3 POLDIP3 POLI POLR2B PPA1 PPDPF PPIA PPL PPM1G PPP1CA PPP2R1A PRDX5 PRDX6 PREX1 PRKAR1B PRKDC PRKRA PRMT1 PRPF19 PRPF6 PRR11 PRRC2A PRXL2B PSMA1 PSMA2 PSMA3 PSMA4 PSMA5 PSMA6 PSMB1 PSMB2 PSMB3 PSMB6 PSMB7 PSMC1 PSMC2 PSMC3 PSMD1 PSMD2 PSMD3 PSMD5 PSMD7 PSMD8 PSMG1 PSMG2 PSPC1 PTBP1 PTBP3 PTPN23 PTPRF PTPRK PTPRS PUF60 PUM1 PYGB RAB11FIP1 RAB13 RAB14 RAB1A RAB1B RAB27B RAB6A RAB7A RABAC1 RABEP2 RABGAP1 RABGEF1 RACGAP1 RACK1 RAD18 RAD21 RAD23A RAD23B RAD50 RAE1 RAN RARS1 RAVER1 RBBP4 RBBP7 RBCK1 RBM39 RCC2 RCOR1 RDH11 RELA RHOD RHOT2 RIOK3 RNF13 RNF149 RNF20 RNF213 RNF223 RNF25 RNF31 RNF40 RNH1 RNPEP RPA1 RPL11 RPL12 RPL15 RPL18 RPL19 RPL22 RPL24 RPL4 RPL9 RPLP2 RPN1 RPS10 RPS15A RPS16 RPS19 RPS2 RPS20 RPS27A RPS3 RRM1 RRM2 RTF2 RTL8A RUVBL2 S100A11 S100A14 S100A16 S100A6 SACK1H SAE1 SAMD1 SBDS SCAMP1 SCAMP3 SCAMP4 SCD SCP2 SDC1 SDC2 SDC4 SDHA SEC13 SEC23A SEC23IP SEC24C SEC31A SEH1L SEPTIN11 SEPTIN7 SERPINB6 SERPINH1 SET SETDB1 SF3A1 SF3B2 SF3B3 SF3B6 SFN SFT2D3 SIN3A SKP1 SLC12A2 SLC12A4 SLC12A7 SLC19A1 SLC1A5 SLC25A1 SLC25A3 SLC25A5 SLC27A3 SLC2A1 SLC35E2B SLC3A2 SLC43A1 SLC4A2 SLC5A6 SLC7A5 SLFN5 SMARCC2 SMC4 SMCHD1 SMG8 SMIM14 SMIM22 SMN1 SNRNP200 SNRPD1 SNRPE SNW1 SNX27 SNX8 SORD SPAG9 SPINT2 SPRR1A SPRR2D SPRTN SPTAN1 SPTBN1 SQSTM1 SRCIN1 SRM SRP72 SRRM2 SSB SSRP1 STARD10 STAT1 STIP1 STMN1 STMN3 STX16 SUB1 SUCLA2 SUCLG1 SUMO2 SUPT16H SYAP1 SYNE1 TAGLN2 TARS1 TAX1BP1 TBC1D15 TC2N TCAF1 TDP2 TES THOC3 THTPA TJP1 TKT TLE3 TMEM106C TMEM165 TMEM192 TMEM248 TMEM33 TMEM45B TMEM51 TMEM87A TMPO TNPO1 TOLLIP TOM1 TOM1L1 TOM1L2 TPD52L2 TPI1 TPM3 TPP2 TPT1 TRAF2 TRAFD1 TRIM25 TRIM32 TRIP12 TRMT112 TRPC4AP TRPS1 TSG101 TSN TUBA1B TUBB TUBB3 TUBB4B TXLNA TXNDC17 TXNIP TXNL1 UBA1 UBA6 UBAP1 UBAP2L UBC UBE2C UBE2D3 UBE2E2 UBE2E3 UBE2G1 UBE2H UBE2J1 UBE2K UBE2M UBE2O UBE2R2 UBE2S UBE2T UBE2Z UBE3A UBL4A UBQLN1 UBQLN2 UBQLN4 UBR2 UBR4 UBR5 UBXN7 UFD1 UGDH UPF1 UQCRC1 USO1 USP11 USP14 USP24 USP5 USP7 USP9X VAMP2 VAMP7 VAMP8 VAV2 VCL VCP VDAC2 VPS13C VPS26A VPS29 VPS45 WDR1 WIPI2 WWP1 XPC XRCC5 XRCC6 YARS1 YBX1 YBX3 YES1 YLPM1 YTHDF2 YWHAB YWHAE YWHAG YWHAQ YWHAZ ZC3H11A ZC3HAV1 ZFR ZFYVE16 ZFYVE19 ZMPSTE24 ZMYND8 ZNRD2 ZYX
Column: NIHMS68461-supplement-Supplementary_Table_3.xlsx-LFQ_pINT_DiGly_Analysis-Unnamed_1
Caption: identify and quantify changes in the ubiquitylome (Supplementary Fig. 7m and Supplementary Table 2, **3**)

Paper: PMC4936519 (part 2 of 3)
